Paper: PMC7787485
Source: Rummagene, which extracts columns of genes from supplementary tables. Genes are given as human symbols even where the study used another organism, and not in the table's order.

Column: abd7600_Data_file_S1.xlsx-T1D-HGNC_Symbol
Caption: Data file S1
Genes (57): RASGRP1, DLK1, INS, PHTF1, SUOX, CD69, PRKCQ, GSDMB, DLL1, ERBB3, PTPN11, CLEC16A, TBP, BTN3A1, CENPO, PSMB1, GPR183, RAC2, DNMT3A, GLIS3, PHF10, KIF18A, IKZF4, FUT2, SH2B3, IKZF1, CDK2, EFR3B, CSAD, PTPN22, BACH2, TRAFD1, IFIH1, LMO7, CD226, WDR27, IL10, C1QTNF6, COBL, HLA-DQB1, TYK2, DNAJC27, BCAR1, DYNLT2, PTPN2, ADCY3, CTSH, HLA-DRB1, FAM120B, IKZF3, IL2RA, IL7R, RAB5B, ORMDL3, C6orf120, POMC, DEXI

Column: abd7600_Data_file_S1.xlsx-SLE-HGNC_Symbol
Caption: Data file S1
Genes (146): ST8SIA4, PHRF1, TSLIG3B, TYRO3, NCF2, BACH2, CD44, TMEM187, CD40, TNFSF4, KCTD6, SLC44A4, BLK, CLEC16A, SCAMP5, HCFC1, CIITA, JAK2, DEF6, LBH, IL12A, GRB7, RASSF7, DGKQ, PKIA, UBE2L3, ZC2HC1A, ABHD6, LPP, CREBL2, ATG16L2, FCGR3B, GTF2IRD1, PPCDC, TASL, MSRA, FAP, BANK1, PDHB, PAPOLG, NCOA5, HLA-B, PTPRC, RASGRP3, RNF114, TNPO3, LMNTD2, IRF5, HLA-A, TRAPPC11, ATXN2, PXK, RAD51B, CCL22, BLTP3A, PLLP, SLC15A4, NADSYN1, IL10, IFIH1, RNASEH2C, ITGAX, AFF1, ARHGAP27, HIC2, HLA-DQB1, JAZF1, PRDX6, SH2B3, ARID5B, MECP2, PTPN22, PTTG1, FCGR2A, EDEM3, HLA-DQA2, TNIP1, TNXB, IKBKE, PERP, CDHR5, CDKN1B, LAT2, LRRC56, GTF2I, DGUOK, LYN, GSDMB, TMEM39A, CSK, KIT, SLC17A4, ATXN1, ERBB2, RPS20, WDFY4, TCF7, P2RY2, TNFAIP3, STAT4, TYK2, PLAT, GRB2, IKZF3, ARHGAP4, PLD2, MIEN1, LRRC25, DRAM1, SMYD3, ATG5, FCGR2B, IRF7, ELF1, HIP1, IKZF2, C2, ZFP90, PRDM1, SSBP4, SKP1, NAA10, RTKN2, HLA-C, PDHX, IKZF1, ETS1, SMG7, FLI1, SPRED2, IRAK1, IRF8, ITGAM, HLA-DQA1, ZNF184, YDJC, TET3, HLA-DRB1, RENBP, LYST, SOCS1, GALC, TIMMDC1, DHCR7, TMEM86B, FCHSD2

Column: abd7600_Data_file_S1.xlsx-MS-HGNC_Symbol
Caption: Data file S1
Genes (100): IQGAP1, CARD11, LTBR, TRAF3, BATF, SLC2A4RG, MAPK1, VMP1, PLEKHG5, MAPK3, CD6, TSFM, SLC9A8, ZMIZ1, WWOX, RNASEL, PHGDH, ZNF746, VCAM1, HLA-DRB1, SLC15A2, TCF7, IRF8, PTGER4, SHMT1, AGBL2, GPR65, TYK2, MERTK, EPS15L1, AGAP2, PITPNM2, MANBA, ZC2HC1A, DDAH1, RGS14, SLC30A7, IQCB1, IFI30, CLEC16A, TNFRSF1A, SLAMF7, THADA, HLA-DRA, HLA-B, KIF21B, IL12A, MYC, ELMO1, EVI5, TAGAP, JAZF1, HHEX, CTSH, NDFIP1, ANKRD55, NPEPPS, ZFP36L1, MPV17L2, CYP27B1, BACH2, TMEM39A, METTL1, PTPRK, CYP24A1, FOXP1, MMEL1, PRDX5, IKZF3, EXTL2, RGS1, MALT1, TIMMDC1, CD40, MAF, IKZF1, AHI1, HLA-DQB1, NCOA5, BCL10, TET2, CIMAP1B, STAT4, TNFSF14, KIF1B, CENPO, SLC44A2, CBLB, PLEK, GALC, CDH3, TNFAIP3, NFKBIZ, CD86, SP140, CD58, STAT3, IL7R, CD69, SCO2

Column: abd7600_Data_file_S1.xlsx-RA-HGNC_Symbol
Caption: Data file S1
Genes (150): RBFOX1, ARAP1, SPRED2, CTLA4, HLA-DRB1, FADS3, FLI1, DDX6, AFF3, ICOS, HCFC1, PDE2A, COL2A1, TLE3, TNFSF4, CCR6, PPIL4, RCAN1, CD2, JAZF1, DPP4, CD226, TRAF1, B3GNT2, RTKN2, TELO2, RPP14, FCRL3, ATM, UBASH3A, SH3PXD2A, ORMDL3, BLCAP, ICAM3, CLNK, PHACTR3, STAT4, APOM, KIF26A, IKZF3, CCL21, ZBTB7C, PLCL1, TNFRSF14, PTPN22, CASP8, FIS1, ANXA3, IRF8, TIFA, SDF2L1, IRF5, GSDMB, ILF3, CDK2, SYNGR1, RBPJ, PLD4, CDC42EP3, DENND1A, IL20RB, SH2B3, CDH6, IRF4, MTF1, PRKCQ, P2RY10, PADI4, TNFRSF9, CD28, ARID5B, PTPN2, ETV7, CFAP20DC, CDK6, SRC, TAGAP, TEC, C5orf15, LZTS1, BLK, HLA-DQA2, SENP1, TPD52, TBX1, CFLAR, HLA-B, CSMD3, CD40, FSTL4, EOMES, CD83, ACOXL, RSBN1, NFKBIE, HLA-DQA1, GATA3, IL2RA, RAVER1, KIF23, MACIR, YDJC, C1QBP, TXNDC11, IL6R, RASGRP1, TMEM187, CD5, MICA, PFKL, PRDM16, PADI2, AIFM2, COG6, SATB2, CCL19, RUNX1, C14orf180, IFNGR2, CYRIB, C5, WDFY4, VPS37C, PTPN11, REL, CEP57, CDK5RAP2, HLA-DQB1, ETS1, UBE2L3, TNFAIP3, LBH, PRKCH, ATG5, RAD51B, CTIF, MED1, GIN1, TYK2, IRAK1, PLCL2, INPP5B, GPC5, ZNF438, IL6ST, TLE1, ZNF366, FADS1, HS3ST1, FADS2

Column: abd7600_Data_file_S1.xlsx-ISGs-Gene_symbol
Caption: Data file S1
Genes (109): SP100, RNF213, ADAR, IRF9, OAS3, BST2, APOL6, NMI, ASPRV1, IFITM1, OAS1, XAF1, IFI44L, HERC5, SP110, TRIM21, EIF2AK2, AIM2, BTN3A1, TRIM22, OTOF, GBP4, HES4, ZNF684, MX1, RHBDF2, SEPTIN4, NT5C3A, TMEM140, HELZ2, CMPK2, RIGI, TCN2, TRIM6, DDX60, IFIT3, CEACAM1, CCL8, PARP9, TRANK1, RBCK1, IFIT1, SRBD1, SP140, ZC3HAV1, SERPING1, TRIM5, MT1A, PHF11, TAP1, IFIH1, IFI35, LY6E, TIMM10, BATF2, LGALS9, ACTA2, HSH2D, GALM, REC8, SOCS1, TRIM56, PARP14, CARD16, PARP10, IFIT5, GADD45B, DYNLT1, OASL, CHMP5, UBE2L6, PSMB9, RSAD2, TAP2, TRAFD1, IFIT2, ISG20, DHX58, PARP12, GBP1, OAS2, CXCL10, IFI44, IRF7, ABCA1, ZNFX1, DHRS9, SPATS2L, STAT1, WARS1, NBN, GBP3, ZBP1, GBP2, LAP3, IFITM3, TNFAIP6, MOV10, CPT1B, TNFSF10, NCOA7, IDO1, UNC93B1, HERC6, TYMP, STAT2, TRIM38, GBP6, FBXO6

Column: abd7600_Data_file_S1.xlsx-Sex_inference-Gene_symbol
Caption: Data file S1
Genes (42): DAZ2, USP9Y, DAZ4, RPS4Y1, KDM5D, RBMY1F, TSPY3, EIF1AY, TSPY4, DAZ1, AMELY, DDX3Y, CDY1, HSFY1, RBMY1A1, CDY2B, BPY2C, PRY, TSPY1, NLGN4Y, RBMY1J, VCY1B, RPS4Y2, TBL1Y, UTY, RBMY1B, BPY2, BPY2B, TMSB4Y, VCY, RBMY1D, ZFY, RBMY1E, TGIF2LY, CDY2A, PCDH11Y, DAZ3, TSPY10, TSPY2, PRY2, SRY, HSFY2
